Paper: PMC9618295
Source: Rummagene, which extracts columns of genes from supplementary tables. Genes are given as human symbols even where the study used another organism, and not in the table's order.

Column: main.nxml--Gene
Caption: line, and A549 cells, a human alveolar basal epithelial cell line, using primers indicated (**Table 1**)  List of primers and probes used for q-RTPCRIL6IFNACCL5CXCL5CXCL10VIMACE2TMPRSS2ACTBEE probe
Genes (8): ACE2, ACTB, CCL5, CXCL10, CXCL5, IL6, TMPRSS2, VIM
